Source: Rummagene, which extracts columns of genes from supplementary tables. Genes are given as human symbols even where the study used another organism, and not in the table's order.

Genes (7): GGCT, CGA, GLYAT, TBXT, GGT1, AGA, GLS
Column: viruses-17-00550.nxml-Table_1-Alt

Paper: PMC12031606
